Paper: PMC7000373
Gene lists read by software from the paper's tables and supplementary files (Rummagene). Names were converted to human gene symbols, whatever the organism studied; row order is not kept.

Column: Table_4.xls-Sheet1-Unnamed_0
Caption: key for CG treatment by AMK. The 25 overlapping gene symbols are detailed in **Supplementary Table S4**  Click here for additional data file
Genes (25): GLUD1, VEGFA, CTH, LYZ, AR, ALOX5, CHRM3, PGR, IL6, MTR, IL1B, ARG1, SLC6A4, MMP8, PTGS2, LDHB, CAT, GPT, F13A1, GPI, MMP12, LTF, ALDH2, ADH1B, PTGS1

Column: Table_6.xlsx-string_interactions-Unnamed_0
Caption: interactions arose from protein homology. The details of the PPI network are described in **Supplementary Table S6**  Click here for additional data file
Genes (19): PGR, ALOX5, AR, IL6, ALDH2, ADH1B, ARG1, PTGS2, MMP8, GPT, LDHB, MMP12, LYZ, IL1B, CTH, GPI, GLUD1, VEGFA, PTGS1

Column: Table_6.xlsx-string_interactions-Unnamed_1
Caption: interactions arose from protein homology. The details of the PPI network are described in **Supplementary Table S6**  Click here for additional data file
Genes (22): PTGS1, ADH1B, LTF, PTGS2, ALOX5, SLC6A4, LDHB, MMP12, PGR, F13A1, AR, CTH, LYZ, ALDH2, MTR, ARG1, GPT, IL6, CAT, GLUD1, IL1B, MMP8

Column: Table_3.xls-Sheet1-Table_S3_known_therapeutic_gene_targets_for_chronic_gastritis
Caption: database. After elimination of redundancies, 899 known therapeutic targets for CG were collected ( **Supplementary Table S3**)  Click here for additional data file
Genes (857): IRX1, CDKN1A, GDF15, CTSK, TRAF3, RAB7A, STAT4, FN1, TREM1, ABL1, MAP4K4, CD46, CTAG1B, XPC, TF, KLF3, APC, MAP3K14, CD247, PIAS1, INS, CCR4, ADIPOQ, SOCS2, LGALS1, TH, AMH, IL17F, PIWIL1, ZEB1, ADH7, LGR5, REG4, IL6, FUT3, KIR2DS5, MUC5B, S100A1, RB1, SOD1, IRAK1, ENO1, MAP3K7, IKBKB, SERPINC1, F2, IL33, FPR3, GRP, CALCA, NPPA, ATP4B, CXCL13, PTPN11, IL7R, PRTN3, ERC2, SELE, SI, HLA-B, GAD1, CD79A, MMP24, CAV1, CXCL12, ADORA2A, CCL5, CEACAM1, IL32, TCF4, MADCAM1, HOXB7, CTNNA1, AKR1A1, SERPINA3, KIR2DS1, ERBB2, IFNG, TNC, APOA1, TLR9, COL14A1, PHKA2, POMGNT2, PTPN3, MX1, AQP4, POU2F1, TGFBR2, ACTC1, SOD2, MPIG6B, IRF4, RORC, MBL2, BCL10, AGT, RILP, KCNE2, CFTR, CTHRC1, TERT, IL13, ALDH2, CD226, IL2, CMA1, DNMT3A, IL21, CCL26, HAVCR2, PLCG1, PEPD, KIR3DL3, BAD, CD24, MAPK1, TRIM31, SNCA, SH2D1A, MMP12, PTK2, PTGS1, MAGEA4, TPH1, PGC, PLA2G5, TERF2, MAP2K1, FCER1A, RAD51, IL9, SLC19A1, SFTPD, GJA1, CHGA, CHIA, DEFA5, HOXA1, FGF4, MAP3K6, FOS, CYP2C9, ERBB3, TXN, PLA2G1B, ATOH1, CYP2A6, DDX21, IGF2, ALOX5, ITGA5, STAT5A, MLN, ITGAE, CSN1S1, PDE4A, FGF7, CXCR1, ENTPD1, WNT3A, PPIG, SAPCD2, PAK1, CBS, BDKRB2, HLA-DQA1, LRBA, RNASE7, GJB1, MUC6, TNFRSF10A, ERCC4, GLUD1, TUBB3, IL10, UGT1A6, KIR3DL1, COX5A, OLFM4, IL1A, TRAF6, NOS3, AURKB, KLF5, ZNF148, ARG1, ZPBP2, GSK3B, NFE2L2, CLDN5, DNMT3B, CD55, MAPK8, IL1R1, UBASH3A, SLFN12L, LCN2, IFI27, SOCS3, NOTCH3, HAND1, OGT, IL27, CDK1, ALK, CASP9, NFKBIA, LTA, MAPK14, HMMR, ATG16L1, TYK2, MMP14, TLR4, SLC6A4, MUC16, BID, TIA1, NEU1, CLEC16A, POLR1H, KRT19, LGALS3, CD68, PCDH10, RUNX3, DDX53, ODC1, SLC5A5, SERPINB2, MMP9, PTGS2, SLC2A1, THBS1, DVL2, CTLA4, TP53, PRKCZ, PCNA, TNFRSF1A, MAGI3, IL1RAPL2, RNPC3, HLA-DRB1, NFKB1, NOTCH1, TIMP1, CDH1, ADAMTS13, GABPA, PTK2B, OGG1, CCL21, FOXP3, LMNB1, TRIB3, TFF2, CLDN11, FAS, HSPA4, CANT1, IGFBP1, BAK1, CCR5, GZMB, RASSF10, CD69, CCR9, CCL11, CDA, A4GNT, FPR2, CA2, HNRNPC, CD14, CCL3, ICAM1, MPO, CALB2, CTTN, TERF1, ERCC5, NOXO1, PTPRN, KIR2DS2, ICAM3, VDR, IL17C, CCL25, DMBT1, AAAS, CASP3, APLN, GHRL, WWOX, EPO, MMP7, PLA2G4A, KIR2DS4, DNTT, CAPN1, HMGB1, TKT, MKI67, PARP1, RASSF1, BGLAP, CASP4, GAB1, MTHFR, MET, SMAD7, BRD4, LRP6, PLAT, IL1B, HES1, KIT, CXCR5, KLHL6, GLI1, KRT1, SERPINE1, CYCS, MMP25, BTC, CD40LG, MIF, HPGD, MRPL13, CCR6, BCL2L1, GAST, IL1RN, CYP17A1, MEN1, CD9, BAG1, AR, PSCA, TUSC3, ALB, CCN2, CHEK1, HRAS, RIPK1, TP53INP1, SELL, NR2C2, LAMP3, ACTR3, BMP6, CCK, CDKN2B, YAP1, CD44, INS-IGF2, LPO, KRT7, TP63, SSPN, NAPA, CIITA, CXCR3, LPL, PTGES3, IL2RB, PRKCD, RPRM, ERGIC1, P2RY11, CD83, FOXJ1, XRCC1, TNFRSF6B, GATA6, VIM, CXCR2, HSPA1B, CXCR4, UCHL1, CD3E, GH1, TLR1, ANXA1, PTPN2, PRKDC, MAPK3, UCN2, CTNNB1, GLI2, STAT3, CDC73, KRT8, ANXA5, BACH2, PYY, AIRE, XRCC3, CCNB1, S1PR5, PLAU, ERCC6, F2R, ARSA, CCL28, BIRC7, CDKN2A, MUC4, BIRC3, KIR2DL3, MAGI1, MMP8, GPR162, HSP90AA1, SLC17A5, OMP, ADH1B, TCF7L2, PGA3, SMAD3, MAGEA1, SERPINA1, THBD, MAP3K5, MUC5AC, CCL4, LIF, CD274, BARX1, ITGAL, ITGB7, DNMT1, ACVRL1, CASP1, SYK, HSPA6, CFLAR, DES, IL3, FOXD3, ATP4A, PRDX2, PDX1, CCND2, BIRC5, BLVRB, UCN, S100A4, DDC, MUC3A, CHRM3, ARG2, IL23A, ACTR2, PTGES, MBD3, DDB2, TPO, TNFSF10, UBD, MS4A1, GAL3ST1, COL4A3, BCL2, IFNGR1, CTSW, GCG, SELENOS, CLIC1, CTF1, CYSLTR1, HBEGF, CDKN1B, USP7, TIMP2, KIR3DL2, TNFSF13B, MUC7, REG1A, MBD2, CYP3A4, GSTP1, LACTB, PGA4, CDH13, S100A2, DLL4, MCL1, TG, PRDM2, MALT1, THBS4, FASLG, LAMA1, TGFB1, IRGM, IL15, HP, TSLP, PTPRT, GRN, ORMDL3, ITGA1, NF1, CXCL2, SLC18A2, IL21R, SMAD4, DAPK1, KLK3, GKN1, SH2B3, VIP, CRP, CSF2, CLDN2, F13A1, KIR3DS1, ETV5, ITGB2, GLG1, LIPG, TIFA, KDM1A, S100A8, CYBB, MDM2, CCNC, FUCA2, NT5E, TP53AIP1, ADAD1, IL18, LAPTM4B, TXNDC5, NDUFS5, UBC, RASGRP1, TFF1, AKT1, LY96, CCL2, MUC1, NUCB2, CRIPTO, CHUK, B2M, LTB4R, TREH, SQSTM1, MGMT, HLA-A, CXCL5, HMGCR, BMPR2, IDO1, SELENBP1, CYP21A2, MTR, ERCC2, TLR5, MIP, GGT1, F2RL2, TYMP, PGR, AREG, KIR2DL5A, CNR2, EGFR, G6PD, CASP8, SLC26A6, CLDN4, HLA-C, GPI, HSPA1A, IFNA1, CYBA, BCL2L11, HRH2, HCRT, FOXM1, GHR, SLC18A1, HSD17B2, CD63, SNRNP70, MLH1, IFIH1, CXCL8, AHR, HIF1A, HSPD1, TLR10, GSTT1, CSK, CCR3, S100A12, ENO2, ENG, ABCB1, PTEN, GAD2, XDH, NTAN1, CCL20, HOXA10, CAMK2G, ITGAX, HGF, MTRR, TCN2, BCL6, SCTR, CRH, IL4R, KIR2DS3, IL12B, ITGB1, TEP1, CD34, ERCC8, SST, CYP1A1, CDX2, GPT, GSTM1, F3, SYP, CEACAM5, MTHFD1, AQP3, CYP11A1, NMB, RNASE3, UCN3, TGFA, SKP2, PBX1, POU5F1, STK11, IL5, ANKRD26, EEF2K, MMP2, SMO, EDN1, ZNF318, IL4, PTPN22, CDC37, IL11, PTPRB, CCL19, DVL3, LIPF, FLNC, PRKCH, SMOX, PPARG, SDC4, PIK3C2A, IL22, HDC, HNF4A, TRAPPC10, HSPB1, TP73, CTH, IL12RB1, BDKRB1, PDHX, BRAF, PGA5, CBLIF, DEFB1, TFF3, TTR, ADAM10, LTF, NOD2, DROSHA, NOTCH2, BMI1, CUL3, TNFSF13, IGF2BP3, SDC1, F2RL3, FCRL3, LLGL2, SLC7A2, F2RL1, GJA4, NKX2-1, KIF2A, LTBR, CDKN1C, DDIT3, CASR, KRT18, FPR1, CD209, CCR7, FUT2, HSPA1L, IL12RB2, APBA2, CTSB, MAP2K2, WNT2, MIB2, AANAT, ABO, VHL, NTS, LGALS9, EPOR, DNAH8, ACE, IGFBP2, CYP2C19, SCT, CHIT1, HIC1, ABHD11, IL33R, CXCL1, CDX1, FUBP1, CNR1, CEACAM7, SP1, CEBPB, HSP90AB1, LDHB, GPR55, IL2RA, BAX, TLR2, RIOX2, GKN2, CD4, GYPC, SCN10A, TNFAIP3, ALPP, CCKBR, MARK2, CD74, CLCF1, DEFB4A, SRC, IL12A, B3GAT1, DEFB103B, ROCK1, TRAK1, MSH2, PDCD1, TLR6, CAT, NDUFA13, CLDN1, LYZ, FUCA1, ADA, CYP1A2, KIR2DL4, COMT, SLCO2A1, ACKR1, EGF, GATA3, AICDA, PLK1, S100A9, FCGR2A, NOX1, SLPI, IL18RAP, OSM, HSPA2, CASP6, MTOR, SELP, NOS2, COPA, DUOX2, CPOX, CD40, KIR2DL1, CARD11, MUC2, ITGAM, DEFA6, F5, FUT4, HLA-DQB1, TNFRSF10D, VEGFA, HDAC6, IL7, CD59, CYP2E1, BLZF1, PNLIP, EPCAM, PPP1R1B, TIMP3, KRT20, GATA4, MMP3, CHGB, RECK, HSPG2, KIR2DL2, NR0B2, FGF2, KRAS, SPP1, GLP2R, LEP, HSPE1, CCND1, SUOX, TIPE2, NOD1, MYD88, MYC, MMP1, EZR, APOH, TNF, NQO1, NOXA1, SATB1, CNTF, JUN, CTSL, CCL24, VCAM1, TNFRSF8, ELANE, AFP, ATP12A, TRPV1, FHIT, EZH2, IGF1, IL17A, PIK3CA, APEX1, SHH
